Paper: PMC4581905
Gene lists read by software from the paper's tables and supplementary files (Rummagene). Names were converted to human gene symbols, whatever the organism studied; row order is not kept.

Column: v1.xml-Table_3-Unnamed_0
Genes (8): TFF3, EGF, LCN2, SPP1, VEGFA, UMOD, B2M, HAVCR1
